Gene lists read by software from the paper's tables and supplementary files (Rummagene). Names were converted to human gene symbols, whatever the organism studied; row order is not kept.

Genes (9): NRXN2 SAMD4B GPRC5C SKAP2 EGR2 CNTLN TREM1 HGF WDR5B
Column: Table_4.XLSX-mRNA-Table_S4_Expression_of_the_selected_mRNAs_and_miRNAs_measured_by_RT-qPCR_for_validation_of_RNA-seq_data_Those_differentially_expressed_are_shown_in_bold
Caption: in gene expression between the different groups calculated by RT-qPCR are shown in Table **S4**  Click here for additional data file

Genes (13): EGR2 SAMD4B TREM1 DNAH8 HGF GAPDH GPRC5C TFRC NRXN2 CNTLN ACTB SKAP2 WDR5B
Column: Table_2.XLSX-mRNA-Table_S2_List_of_the_selected_genes_and_miRNAs_and_the_corresponding_primer_sequences_for_the_validation_of_the_RNA-seq
Caption: These last two miRNAs were selected for their expression stability in our samples. Table **S2**  Click here for additional data file

Paper: PMC6206264
